Source: Rummagene, which extracts columns of genes from supplementary tables. Genes are given as human symbols even where the study used another organism, and not in the table's order.

Genes (17): SETD1A, HLA-DRB1, RPS12, DYRK1A, CAB39L, MEX3C, KRTCAP2, SNCA, INPP5F, UBTF, RNF141, CHD9, MED12L, NOD2, SPPL2B, SCARB2, SIPA1L2
Column: v319.xml-Table_3-Unnamed_4

Paper: PMC10872335
